Paper: PMC7943808
Gene lists read by software from the paper's tables and supplementary files (Rummagene). Names were converted to human gene symbols, whatever the organism studied; row order is not kept.

Column: 41467_2021_Article_21795.pdf-63-TBX21
Genes (17): ANXA1 CCL4L2 CCL5 CD27 CXCL13 CXCR5 FOXP3 HIF1A ICOS IFI44L IKZF2 IL2RA IL7R MKI67 RSAD2 TNFRSF4 TOX
